Paper: PMC7464482
Source: Rummagene, which extracts columns of genes from supplementary tables. Genes are given as human symbols even where the study used another organism, and not in the table's order.

Column: cancers-12-02029.nxml--Molecular_Factor
Caption: of molecules, which are involved in these processes to varying degrees, is addressed below (**Table 1**)  Molecular factors and their mechanisms of action in bone tissue and in Colorectal Cancer (CRC)BMP9BMP5OPGOPNBSPTRAPRUNX2TGFβ1
Genes (7): BMP5, GDF2, IBSP, RUNX2, SPP1, TNFRSF11B, TRAP
